Paper: PMC5814418
Gene lists read by software from the paper's tables and supplementary files (Rummagene). Names were converted to human gene symbols, whatever the organism studied; row order is not kept.

Column: 41598_2018_Article_21452.nxml--Protein
Caption: gel groups corresponding to their molecular weight (as shown in Table 2 and Table **3**)  Targeted enzymes detected in gel group 2, 7, 8 and 9 following sampling of the cultures at 96 (after cessation of lipid accumulation phase)FASACLACCPCMEMDH
Genes (5): MMP12, ACLY, PC, MDH2, FAS
